Gene lists read by software from the paper's tables and supplementary files (Rummagene). Names were converted to human gene symbols, whatever the organism studied; row order is not kept.

Genes (5): CXCL2, CXCL1, IL22, IL6, TNF
Column: 41467_2020_20793_MOESM4_ESM.xlsx-pvalues-Unnamed_5

Paper: PMC7854624
